Source: Rummagene, which extracts columns of genes from supplementary tables. Genes are given as human symbols even where the study used another organism, and not in the table's order.

Genes (23): COL1A1 POSTN COL5A2 PDGFRB GJA1 VCAN CDH11 COL1A2 HNRNPA1 LUM NREP LOX ANGPTL4 TAGLN GREM1 NNMT ABI3BP COL6A3 PTGS1 COL3A1 ACTN4 FBN1 SERPINE2
Column: pone.0077692.nxml--Unnamed_1
Caption: as α-actinin-4 mRNAs, were also induced in HSC-3 cells by the interaction with BMMSCs (**Table 3**)  Microarray analysis of up-regulated genes in HSC-3 cells after interacting with BMMSCsCOL1A2LUMCOL1A1POSTNFBN1GREM1COL6A3PDGFRBGJA1COL3A1ABI3BPTAGLNC5orf13CSPG2SERPINE2ANGPTL4LOXCOL5A2NNMTPTGS1HNRNPA1CDH11ACTN4

Paper: PMC3804615
